Paper: PMC9859523
Gene lists read by software from the paper's tables and supplementary files (Rummagene). Names were converted to human gene symbols, whatever the organism studied; row order is not kept.

Column: genes-14-00110.nxml--Enzyme_Symbol; genes-14-00110.nxml--Gene
Caption: SDR7C3, or completely different (SDR7C1, SDR7C4 and SDR7C5) splicing patterns (Figure 1; Table 1, **Table 2**)  The percent identity of the human SDR7C family and human SDR40C1 protein variantsSDR7C2SDR7C3SDR7C4SDR7C5SDR40C1
Genes (6): RDH12, RDH14, DHRS12, RDH13, RDH11, DHRS13

Column: genes-14-00110.nxml--Unnamed_0
Genes (5): RDH13, RDH12, DHRS13, DHRS12, RDH14
